Gene lists read by software from the paper's tables and supplementary files (Rummagene). Names were converted to human gene symbols, whatever the organism studied; row order is not kept.

Genes (1378): A1BG, AAGAB, AAK1, ABCA1, ABHD14B, ABI1, ABL1, ABT1, ACOT13, ACP1, ACSL1, ACSS2, ACTG1, ACTR10, ACTR1A, ACYP2, ADAM17, ADGRE2, ADGRE5, ADIPOR1, ADNP2, AFF4, AGPAT2, AHNAK, AHR, AIF1, AK4, AKIRIN1, AKIRIN2, ALDOA, ALG13, ALG2, ALG5, AMD1, ANAPC10, ANGPT1, ANKRA2, ANKRD10, ANKRD28, ANTXR2, ANXA1, ANXA11, ANXA7, AP1G1, AP3M2, AP3S1, AP5M1, APH1A, APMAP, APPL1, ARF1, ARF3, ARF4, ARF5, ARFGEF1, ARHGAP5, ARHGDIB, ARID4A, ARID4B, ARID5A, ARIH1, ARIH2, ARK2N, ARL5B, ARL6IP1, ARL8A, ARL8B, ARMCX3, ARMH1, ARMH3, ARPC5L, ARPP19, ARRB2, ARRDC1, ARRDC3, ASAH1, ASB8, ASPH, ATF3, ATF4, ATF6, ATF6B, ATF7IP2, ATG13, ATG14, ATG5, ATOSA, ATP11B, ATP1B1, ATP2B1, ATP2C1, ATP5F1B, ATP5F1C, ATP5MC2, ATP5PB, ATP5PO, ATP6AP1, ATP6V0C, ATP6V1B2, ATP6V1F, ATP6V1G1, ATP6V1H, ATP8B4, ATRAID, AUTS2, AZI2, AZIN1, B2M, B4GALT1, B9D2, BABAM2, BACC1, BACH1, BAG4, BAX, BAZ2A, BBLN, BCAP31, BCAS2, BCL10, BCLAF1, BCOR, BET1L, BEX1, BEX4, BFAR, BHLHE40, BID, BIN2, BIN3, BIRC2, BLCAP, BLOC1S2, BLTP3B, BNIP2, BNIP3, BNIP3L, BORCS7, BROX, BRWD3, BSG, BTF3, BTF3L4, BTG2, BTG3, BUD31, BZW1, C11orf58, C18orf32, C1D, C1GALT1, C1RL, C21orf91, C3orf38, C8orf76, C8orf88, C9orf78, CA2, CA5B, CACUL1, CALCOCO2, CALR, CAMLG, CAPN1, CAPZA2, CARD19, CASP2, CASP4, CCDC28A, CCDC32, CCDC59, CCDC97, CCNB1IP1, CCNC, CCNH, CCNI, CCNK, CCNL1, CCNT1, CCNY, CD244, CD44, CD55, CD63, CD69, CD7, CD82, CD99, CDADC1, CDC14A, CDC40, CDC42, CDC42SE2, CDC50A, CDC73, CDIP1, CDKN1B, CDS2, CEBPA, CEBPZOS, CENPC, CEP170, CEP85L, CERT1, CFAP119, CFAP36, CFD, CHCHD2, CHCHD7, CHD1, CHD1L, CHD2, CHD7, CHIC2, CHMP1A, CHMP1B, CHMP2B, CHMP3, CHMP6, CHP1, CHPF2, CHRAC1, CHST11, CHURC1, CIBAR1, CIRBP, CLASP1, CLDND1, CLEC11A, CLEC2B, CLIC1, CLIC4, CLINT1, CLK1, CLK3, CLN5, CLPX, CMTM3, CNBP, CNIH1, CNN2, CNOT1, CNOT2, CNOT4, CNOT7, CNOT8, CNST, COG3, COIL, COMMD3, COMMD6, COMMD7, COPS2, COPS5, COQ10B, CORO1C, COX7A2, COX7A2L, COXFA4, CPA3, CPD, CPSF6, CPSF7, CREBRF, CREM, CRIP1, CRIPT, CRTC2, CRYGD, CRYZL1, CS, CSDE1, CSF3R, CSNK1D, CSNK1E, CSNK1G3, CSNK2B, CSRNP1, CTBS, CTNNB1, CTSA, CTSC, CTSD, CUL5, CWC15, CWC25, CXCL2, CXCL3, CXCL8, CYB5R4, CYCS, CYLD, CYRIB, CYTIP, CYTL1, DAZAP2, DCAF16, DCP1A, DCTN4, DCTN6, DCUN1D1, DDA1, DDAH2, DDIT3, DDIT4, DDX19B, DDX28, DDX3X, DDX59, DDX6, DDX60L, DENND1B, DENND3, DENND4C, DENND5A, DENND6B, DEPTOR, DERL1, DERL2, DESI2, DHRS7, DHX29, DLD, DLGAP4, DMXL1, DNAJA2, DNAJB1, DNAJB11, DNAJB6, DNAJB9, DNAJC25, DNAJC3, DNAJC4, DNASE2, DNTTIP2, DPM1, DPY19L4, DR1, DRAM2, DRG1, DST, DUSP10, DUSP11, DUSP12, DUSP23, DYM, DYNLRB1, DYNLT1, EAPP, EBAG9, ECD, EEF1A1, EEF1AKMT2, EEF1G, EFHC1, EFR3A, EIF1, EIF1B, EIF2A, EIF2S3, EIF3D, EIF3E, EIF3F, EIF3H, EIF3M, EIF4E, EIF4EBP3, EIF4G2, EIF4H, EIF5, ELF1, ELF2, ELF4, ELL2, ELOC, ELOVL5, ELP3, EMC3, EMC4, EMC7, EMD, EMP3, ENSA, ENTPD4, ENY2, EP300, EPC1, ERO1B, ERP44, ERV3-1, ETF1, ETFRF1, ETHE1, ETS2, EVA1B, F11R, FAM13B, FAM168B, FAM204A, FAM32A, FAM3A, FAM53C, FAM76B, FAM91A1, FAU, FBXL12, FBXO11, FBXO28, FBXO3, FBXO34, FBXO42, FDFT1, FEM1B, FHIP2A, FHL3, FKBP2, FNBP4, FNDC3B, FNIP1, FOSL2, FOXJ3, FOXN2, FSCN1, FTH1, FTL, FUNDC2, FURIN, FXR1, FXYD5, FYB1, FYRD1, FYTTD1, G3BP2, GAB2, GABARAPL1, GAPDH, GATA2, GATAD2B, GBP2, GBP5, GDE1, GET3, GFPT1, GHITM, GID8, GINM1, GLA, GLIPR1, GLUL, GMFB, GNA13, GNA15, GNG10, GNG5, GOLGA2, GOLGA7, GOLM2, GOLPH3, GOLT1B, GORASP2, GPATCH2L, GPBP1, GPBP1L1, GPI, GRINA, GSTK1, GTF2B, GTSF1, GUK1, H1-0, H1-10, H1-4, H2AC19, H2AC6, H2BC12, H2BC21, H3-3B, HACD4, HAUS2, HBP1, HDAC5, HDGFL3, HDIP1, HECTD1, HERPUD2, HEXA, HIF1A, HIGD2A, HIPK1, HIVEP1, HMBOX1, HMGN3, HMGN4, HNRNPH2, HNRNPH3, HNRNPK, HOXA9, HSBP1, HSD17B11, HSF2, HSH2D, HSPA13, HSPA5, HTATIP2, IAH1, IDI1, IDS, IER3IP1, IFI6, IFITM2, IFNGR1, IFRD1, IFT57, IGBP1, IGFBP7, IKZF5, IL18, IL1RAP, IL3RA, IMPA1, ING3, INSIG1, INTS8, IP6K1, IREB2, IRF1, IRF2BP2, IRF7, ISCA2, ISCU, ISG15, IST1, ITCH, ITGA5, ITM2A, ITM2B, ITPRID2, ITSN2, JARID2, JKAMP, JMJD1C, JMJD6, JMY, JTB, JUN, JUND, JUP, KANSL2, KAT5, KAT6A, KAT7, KBTBD2, KCNQ5, KDELR1, KDM3A, KDM5B, KDM6A, KDM6B, KIAA0232, KIF5B, KIT, KLF10, KLF6, KLF9, KLHL24, KLHL28, KMT2E, KPNA4, KRAS, KRR1, LAMP2, LAMTOR1, LAMTOR3, LAMTOR5, LAPTM4A, LAPTM5, LAT2, LATS1, LATS2, LDAF1, LEMD3, LEPROTL1, LGALS9, LIMD2, LITAF, LLPH, LMBR1L, LMBRD1, LPCAT2, LRCH1, LRPAP1, LRRC57, LRRFIP2, LSM1, LSM2, LSM8, LTC4S, LUZP1, LY6E, LY75, LYPLA1, LYRM1, LYRM2, LYSMD3, M6PR, MAF1, MAFF, MAFG, MAGOH, MAIP1, MANBA, MAP1LC3B, MAP3K8, MAP4K3, MAP7D1, MAPK1IP1L, MAPK6, MAPK8, MAPKAPK2, MAPRE1, MAX, MBIP, MBOAT7, MCFD2, MCL1, MCRIP1, MCTP2, MDH2, MDM2, MEAF6, MECP2, MED10, MED17, MED21, MED23, MED30, MED6, METRNL, METTL14, MEX3C, MFF, MFSD1, MGAT4A, MGRN1, MGST1, MICU2, MIDEAS, MIDN, MIER1, MKRN1, MLF2, MMADHC, MMGT1, MOAP1, MOB4, MORF4L1, MORF4L2, MORN2, MPG, MPP1, MRFAP1, MRPL13, MRPL44, MRPL54, MRPS30, MSN, MTDH, MTHFD2L, MTMR3, MTMR6, MTRF1L, MUL1, MXD1, MXI1, MYADM, MYDGF, MYG1, MYL12B, NAA30, NABP1, NACA, NAMPT, NBDY, NBEAL1, NCBP2AS2, NCK1, NCOA4, NCSTN, NDEL1, NDRG1, NDUFA5, NDUFB5, NDUFB9, NECAP1, NECTIN2, NEMF, NFAT5, NFATC3, NFIL3, NFKBIB, NFKBIZ, NFU1, NGDN, NHLRC2, NINJ1, NKIRAS2, NMD3, NONO, NPC2, NPEPPS, NR1H2, NR4A2, NRAS, NRBF2, NRBP1, NRROS, NSMAF, NSUN3, NT5C3A, NUS1, NXT1, OAZ2, OCIAD1, OCIAD2, OLA1, OPA1, OS9, OSBPL2, OSBPL8, OSBPL9, OSER1, OSGIN2, OXR1, P2RX4, PABPC1, PAFAH1B2, PAIP2, PAPOLA, PARL, PARP8, PATL1, PCBP2, PCGF5, PCIF1, PCMTD1, PCNP, PDE3B, PDE4DIP, PDIA3, PDK1, PDLIM5, PDLIM7, PEDS1, PEF1, PELI1, PER1, PEX2, PEX39, PFDN4, PFDN5, PGD, PGK1, PGM2L1, PGRMC1, PHC3, PHF19, PHF20, PHF3, PHIP, PHTF1, PHYH, PIAS1, PIGT, PIK3CA, PIK3CB, PIK3R1, PIM2, PIM3, PJA2, PLAA, PLAGL1, PLAUR, PLD1, PLEK, PLEKHA2, PLEKHB2, PLEKHF2, PLIN2, PLIN3, PLP2, PLPP5, PLSCR1, PM20D2, PMAIP1, PNISR, PNRC1, PNRC2, POLB, POLR1D, POLR1F, POLR2B, POLR2K, POLR2M, PPCS, PPDPF, PPHLN1, PPM1A, PPP1CB, PPP1R11, PPP1R15A, PPP1R15B, PPP1R18, PPP1R2, PPP2CA, PPP2R1A, PPP2R2A, PPP2R3C, PPP3CC, PPP4R2, PPP6C, PPTC7, PQBP1, PRAM1, PRCC, PRCP, PRDX5, PRDX6, PRELID3B, PRKACB, PRKAR1A, PRKRA, PRMT2IP, PRNP, PROSER1, PRR13, PRR14, PRSS57, PSMA1, PSMB1, PSMC1, PSMD12, PSMD6, PSMD8, PSMG2, PTAR1, PTBP2, PTDSS1, PTGER2, PTGER4, PTGES3, PTPRC, PTPRCAP, PTRHD1, PTS, PXK, PYGL, QPRT, QSOX1, R3HDM4, RAB11B, RAB11FIP2, RAB13, RAB14, RAB18, RAB1A, RAB21, RAB2A, RAB34, RAB37, RAB4A, RAB5A, RAB5C, RAB6A, RAB7A, RAB8A, RAB8B, RAB9A, RABGEF1, RABGGTB, RAC2, RACK1, RALA, RALY, RAMAC, RAMP1, RAP1A, RAP1B, RAP2C, RARA, RASSF1, RASSF5, RB1CC1, RBCK1, RBM12, RBM27, RBM3, RBM33, RBM34, RBM48, RBM7, RBMXL1, RC3H2, RCOR3, REL, RELA, RELB, RELL1, RELT, RESF1, RFFL, RFX2, RGCC, RHBDD2, RHEB, RHEX, RHOA, RHOB, RHOC, RHOG, RICTOR, RILPL2, RIN3, RIOK3, RIPK2, RIT1, RLF, RLIM, RNASEK, RNF10, RNF103, RNF11, RNF111, RNF114, RNF125, RNF138, RNF139, RNF149, RNF168, RNF181, RNF19A, RNF38, RNF4, RNF6, RNF7, RNFT1, RNMT, RNPC3, RNPS1, RO60, RPF1, RPL10, RPL11, RPL13, RPL15, RPL17, RPL24, RPL26, RPL29, RPL3, RPL30, RPL32, RPL35A, RPL36AL, RPL7, RPL8, RPL9, RPS13, RPS15A, RPS18, RPS19, RPS23, RPS24, RPS27A, RPS27L, RPS3, RPS3A, RPS4X, RPS5, RPS6, RPS6KC1, RPS7, RPS9, RRAGB, RRAGD, RRM2B, RSBN1, RSL1D1, RSL24D1, RSRC2, RTCA, RTF2, RTN3, RTN4, RTRAF, RUFY2, RUNX1, RWDD3, RWDD4, RYBP, SAMD9, SAMTOR, SAP18, SAR1A, SARAF, SAT1, SBDS, SCAF4, SCAF8, SCAMP2, SCAND1, SCNM1, SCP2, SCYL2, SDCBP, SDE2, SDHC, SEC11A, SEC14L1, SEC23A, SEC24B, SEC63, SECISBP2L, SELENOK, SELENOP, SELENOT, SENP2, SEPHS2, SERINC1, SERP1, SERPINB1, SERPING1, SERTAD2, SETD7, SF1, SF3A1, SF3A2, SF3B1, SF3B4, SF3B5, SF3B6, SH3BGRL, SH3BGRL3, SH3BP1, SH3GL1, SH3GLB1, SHISA5, SHOC2, SIAH1, SIK3, SINHCAF, SKIL, SKP1, SLC25A26, SLC25A32, SLC25A36, SLC30A5, SLC35B1, SLC35F5, SLC39A4, SLC39A6, SLC3A2, SLC50A1, SLC66A3, SLC6A6, SLC71A1, SLC75A1, SLC9D1, SLU7, SMC5, SMDT1, SMIM10L1, SMIM19, SMIM26, SMIM29, SMIM3, SMNDC1, SMOX, SMYD3, SNIP1, SNRK, SNRPC, SNW1, SNX2, SNX6, SNX9, SOX4, SPAG7, SPAG9, SPCS1, SPI1, SPNS1, SPOPL, SPTAN1, SPTY2D1, SQLE, SQSTM1, SRP14, SRP19, SRSF5, SS18, SSH2, SSR2, ST13, ST3GAL1, ST3GAL4, STAM, STARD3NL, STAT3, STAU2, STING1, STK17A, STK17B, STK26, STK38L, STK4, STMP1, STON2, STRAP, STX12, STX5, STXBP3, STXBP5, SUCO, SUMO1, SUMO2, SUMO3, SUPT4H1, SUPV3L1, SUSD6, SYAP1, SYF2, SYNJ2, SYPL1, SYS1, SZRD1, TAF1D, TAF7, TAF9, TAGLN2, TAPBP, TARS1, TASP1, TATDN1, TATDN3, TAX1BP1, TAX1BP3, TBC1D15, TBCB, TBP, TCEA1, TCEAL3, TDP2, TEN1, TENT2, TENT5A, TES, TEX30, TFB2M, TFDP2, TFE3, TFG, TFPI, TGIF1, TIMM10B, TIMP1, TIPARP, TIPRL, TLK1, TLK2, TM2D1, TM2D2, TMBIM1, TMED1, TMED10, TMED2, TMED7, TMED9, TMEM11, TMEM123, TMEM126A, TMEM167B, TMEM179B, TMEM219, TMEM242, TMEM38B, TMEM39A, TMEM41B, TMEM50A, TMEM59, TMEM68, TMEM70, TMEM9B, TMF1, TMUB2, TNFAIP3, TNIP1, TNKS, TOGARAM1, TOM1, TOMM20, TOMM22, TOMM34, TOP1MT, TOPORS, TOX4, TPM4, TPP1, TPP2, TPSAB1, TPSB2, TPT1, TRA2A, TRAF6, TRAM1, TRAPPC2, TRH, TRIM13, TRIM8, TRIQK, TRPS1, TSC22D3, TSC22D4, TSG101, TSPAN31, TSPYL1, TSPYL2, TSSC4, TUBA1A, TUBB6, TVP23B, TWF1, TWF2, TXN, U2AF1L4, UBAP1, UBB, UBC, UBE2A, UBE2B, UBE2D1, UBE2D2, UBE2D3, UBE2E1, UBE2H, UBE2J1, UBE2R2, UBE2W, UBE3A, UBQLN1, UBQLN2, UBR2, UBR5, UBXN1, UBXN2A, UBXN7, UFC1, UFM1, UHMK1, UIMC1, UNC119, UQCRB, UQCRC2, UQCRFS1, USF3, USP12, USP46, USP47, USP9X, UTP23, UXT, VAMP2, VAMP3, VAMP7, VAPA, VCPIP1, VCPKMT, VDAC2, VDAC3, VEZF1, VEZT, VIM, VIRMA, VMA22, VMP1, VPS13B, VPS26A, VPS37A, VTI1A, WAS, WASF1, WASL, WBP11, WBP2, WDFY1, WDR13, WDR26, WDR45B, WDR48, WDR83OS, WHAMM, WTAP, XBP1, XPNPEP1, XPO4, XRN1, YES1, YJU2, YPEL2, YPEL5, YTHDC1, YTHDF2, YTHDF3, YWHAZ, ZBTB1, ZBTB10, ZBTB16, ZBTB20, ZBTB43, ZC3H15, ZC3H3, ZCCHC2, ZCRB1, ZDHHC20, ZFAND1, ZFAND2A, ZFC3H1, ZFP36, ZFP91, ZFPL1, ZFR, ZFX, ZFYVE27, ZMAT3, ZMIZ1, ZMYM2, ZMYM5, ZNF107, ZNF12, ZNF134, ZNF136, ZNF195, ZNF24, ZNF254, ZNF267, ZNF274, ZNF277, ZNF281, ZNF292, ZNF302, ZNF326, ZNF331, ZNF350, ZNF394, ZNF410, ZNF426, ZNF430, ZNF44, ZNF451, ZNF493, ZNF506, ZNF521, ZNF544, ZNF593, ZNF644, ZNF655, ZNF669, ZNF708, ZNF736, ZNF738, ZNF791, ZNF800, ZNF84, ZNF880, ZNF92, ZNG1A, ZRANB1, ZSCAN18, ZYX
Column: BLOODA_ADV-2025-018902-mmc2.xlsx-SuppTable6-GSEA_Genesets-SIRENKIO_IDH_UP_CORE

Genes (94): ADAM28, AFF1, AKR1C3, AMD1, ANGPT1, ANKRD36C, ATRX, BCL11A, BPTF, BRWD1, CCND2, CCNL2, CD200, CD34, CD69, CD96, CD99, CDK6, CELF2, CHD4, CHD9, CNST, CPT1A, DAPK1, DDAH2, DDX17, EGFL7, ERG, ETS2, FLT3, GATA2, GNAQ, GNPTAB, GOLGB1, GUCY1A1, H1-0, HERC2, HOPX, ITGA6, ITPR2, ITSN2, KDM5B, KMT2A, LIMS1, LUC7L3, MACF1, MAP7, MDM4, MEF2C, MSI2, MT-ND1, MT-ND3, N4BP2L2, NKTR, NPR3, NRIP1, OGA, OGT, PAN3, PIM1, PNISR, PNN, PRKACB, RHEX, RNF125, RSRP1, RUNX1, SATB1, SENP6, SEPTIN6, SLC38A1, SMG1, SOCS2, SORL1, SOX4, SPINK2, SPN, SSBP2, STON2, TAOK3, TCF4, TFDP2, TFPI, TIA1, TNRC6B, TPM4, TTC14, TUT4, UPF2, ZBTB20, ZBTB44, ZMIZ1, ZMYND8, ZRANB2
Column: BLOODA_ADV-2025-018902-mmc2.xlsx-SuppTable6-GSEA_Genesets-LSPC_Primed_Top100

Paper: PMC13382927
